Paper: PMC10235968 (part 1 of 3)
Gene lists read by software from the paper's tables and supplementary files (Rummagene). Names were converted to human gene symbols, whatever the organism studied; row order is not kept.

Column: pnas.2220148120.sd02.xlsx-CNP_vs_CTRL_DEG_down-gene_id; pnas.2220148120.sd02.xlsx-CNP_vs_CTRL_DEG_down-symbol
Caption: Dataset S02 (XLSX)  Click here for additional data file
Genes (52): GPS2, IGF2, TMEFF1, BATF3, ENHO, GDF10, GET4, HECW1, MESP1, KRT10, TGFBR3L, TAF10, NPW, CEBPB, NUDT8, TLR1, ENDOG, CTXN1, MYCL, NPR3, LRP11, SOX18, LHX6, EVA1B, PGP, PDF, CAMK2N2, CHCHD10, HES4, PXMP2, NME2, GPR82, STX19, NUDT3, EBPL, NR4A3, TXNDC5, SLC22A1, NDST2, PCSK1N, MAGEA2, MMP24OS, CTU1, A4GNT, CFAP184, ZNF771, SRXN1, STK32B, NRTN, PDXP, C11orf96, PNLIPRP1

Column: pnas.2220148120.sd02.xlsx-CNP_vs_CTRL_DEG_p_0_05-gene_id
Caption: Dataset S02 (XLSX)  Click here for additional data file
Genes (446): RGS9BP, TOMM40, PTPN9, NLRP1, KHDRBS1, LRRC47, MANSC4, ZGRF1, TBX2, SDF4, ZNF853, RRP36, NSMCE3, JUND, KDM1A, PAQR4, H1-10, MYO6, PNLIPRP1, SLC49A4, KCMF1, CENPQ, GTF2IRD2B, RCC1L, BRI3, FOXC1, KIAA2013, CUL5, ENHO, CREG1, ZNF333, GAS1, MRPL23, VGF, CXXC5, LGALS1, GPD2, PCSK1N, PDXP, LRP11, MMP2, PDLIM1, GET4, YWHAH, TOP2A, ATRX, NR2F1, NUDT3, PNISR, ZYX, ABHD12, PPP2CB, GAREM2, TMEM160, EEF1AKMT1, HES6, IGFBP2, KLHL20, PACRG, SMAD6, SH2B2, PIGX, GPR137B, GDF10, C1QL1, VSTM2L, PHLDA3, TXNDC17, SOX12, CHD8, PRR36, FAM174C, ARHGAP23, TM7SF3, SLC1A4, RDH14, ZNF579, ZSWIM4, CYC1, MAZ, ZNF224, MEF2D, KCNQ2, NT5C3B, MTCL3, LYSMD2, ATG4D, PPP1R14B, NPW, SLC10A4, ACTN1, FEZ2, POC1B, PRKCD, MYBL2, MESP1, LAPTM4B, EFHD2, TMEM258, UBE2M, SLC25A36, SPOCK2, FAM219A, PTGES2, ESRRG, DCAF8, GNAS, MARCHF11, YBX2, ECI1, CDR2L, APLP1, ATP5F1D, TLE5, STX19, GRINA, FEV, PACS1, BAG1, MED13L, CPE, UBE2H, B4GALNT4, HBP1, PNMA1, CCDC14, PIM3, TWIST1, CENPB, PALD1, FER, CBARP, C1QBP, KISS1R, FSTL3, ARL8A, SUCO, SOCS3, RNF2, RNF139, CAMK2N1, NANOS1, MARCHF8, PDF, ZNF805, ZNF354A, TIMM10, ATAD3A, ENDOG, GRSF1, ANKRD9, CHD3, ECHDC3, LRFN4, KCNH2, ODC1, MEX3D, P2RY1, HEBP2, ACOT2, EVA1B, KCNAB2, PDCD2, RTN2, TXNDC5, MSRA, NBR1, OBSL1, CRLS1, FGFR1, SET, MAP7D1, PPIF, PHTF2, SLC38A3, CALY, FDX1, TP53I11, ZCCHC3, RNPEP, ZNF595, SRXN1, PRRX2, SDE2, MRC2, CLMP, SLC22A1, HMGA1, JUN, CBFB, FZD1, TMEM59L, BAG4, CTXN1, NR4A3, ZNF775, THAP11, ZNF316, ABR, ZNF74, EEF1A2, PXMP2, TUSC1, SCAF4, SAC3D1, KCTD5, NT5DC2, GXYLT2, LRRC37A2, A4GNT, TLR1, RNF220, PLEKHO1, USP17L7, EID2, EMC8, TGFBR3L, MRPL14, TJP2, NUMBL, CHCHD10, BLOC1S4, CHPT1, VAT1L, SEMA7A, CMTM6, TMUB1, FBXL6, PTMS, LHX6, PHIP, UBE2Z, SAP30, SLC30A5, PLD6, PAPLN, ZC3H13, NEUROG2, ACBD6, PRELID1, FMR1, CLTB, ARL6, ELAVL4, FBLN1, ATP1B1, PRRT4, YBX1, SPX, MIA3, ZNF771, HNRNPAB, VWA1, CENPE, KANSL1L, TMEM259, TPM1, MYNN, CARS2, MAP9, GPS2, SLBP, GCH1, BATF3, CSNK2A2, RHOB, GTF2I, ABCD2, PRKG1, CEBPB, NPR3, TMEM117, DUSP8, TAF10, HRAS, ARMC10, RCN2, PGP, HOMER3, VWDE, ENO3, COPRS, PRR15, C1orf185, BBC3, PDE3B, RASSF3, MACROD1, STK32B, ATPAF1, IFNGR2, NTN3, HES4, CUL4B, BAALC, THBS2, MYCL, MFSD2A, MTOR, SLC25A1, COX7B, CDC34, CFAP184, RGMB, NDST2, CDK5R2, NUDT8, HS6ST1, ANTKMT, IGF2, FBRSL1, CKAP2, METTL9, CBLN1, NR2F6, RNF31, AKAP5, CYSTM1, SDC1, CTU1, RGPD6, UBE4A, LIX1L, SH3BP5, MAPK8IP1, C12orf75, RLIG1, SLC38A2, GAS6, RB1CC1, EBPL, SYNE2, HPCAL1, TSR3, SPR, GOLGA8B, TTC14, TMEM229A, SSNA1, YPEL3, TMEM165, TYMS, SAPCD2, MAGEA2, IRF2BP1, TMEM200C, CRABP1, GNAI2, SDSL, GPRIN1, DNAJC3, RMI2, SCAF1, UBR1, NENF, PHOX2A, MAP1A, FAM171A2, SLC39A9, HGH1, TSPAN5, IRF2BP2, WEE1, TMEFF1, SUGT1, PLPPR3, FBXL16, ZNF557, SMARCD3, ZNF768, KRT10, GATA2, CAMK2N2, SRSF9, ADRA2C, SOX18, ZNF787, TMEM203, BAMBI, ZNF865, RPL29, SWSAP1, ECM1, MIMS2, S100A6, STXBP4, CHAF1A, ZNF121, CENPV, GAPVD1, METTL24, FNDC4, RABEPK, TLNRD1, DPH1, PRR7, LMNB1, CDC42EP1, MMP24OS, LCA5L, MGP, NPIPA1, KIDINS220, IER5, SREK1IP1, C8orf82, NME2, CXCL12, CMTM3, CHST10, BUD23, MARCKS, GPR82, LSM6, NRTN, MARCHF9, ZFP36L2, RALY, TMEM33, QRICH1, CENPF, GNB2, ZNF414, SSBP4, ZFX, GPC2, DAZAP1, BTG1, GTF2IRD2, RAD23B, RDH10, GSK3B, EPHA2, GAP43, HECW1, DGAT1, DYNLL2, CHRNA5, LCOR, C11orf96, PPP1R35, FZD2, SMO, HMBOX1, ETFDH, TMEM200B

Column: pnas.2220148120.sd02.xlsx-CNP_vs_CTRL_DEG_p_0_05-symbol
Caption: Dataset S02 (XLSX)  Click here for additional data file
Genes (445): RGPD6, MRPL14, RNF220, ZNF74, UBE4A, GPC2, CBARP, PPP1R35, PALD1, BUD23, CKAP2, IGF2, SLC39A9, GRINA, TMEM59L, HRAS, UBE2H, LRRC37A2, MAP7D1, FEZ2, ZFX, TSR3, KIAA2013, SOX18, C11orf96, KCNAB2, KCNH2, CDK5R2, PDCD2, C1QL1, TMEFF1, KCNQ2, RCC1L, RASSF3, CSNK2A2, PLD6, PPIF, TMEM200C, EMC8, MYCL, GSK3B, STXBP4, SDF4, CXXC5, CALY, ABCD2, PRRX2, NT5C3B, NUMBL, CHRNA5, CHD8, CMTM3, MIA3, SAC3D1, TMEM33, TOMM40, PNMA1, HEBP2, HNRNPAB, SH2B2, SDC1, HECW1, ABR, ZFP36L2, FNDC4, ATP5F1D, ENO3, SPR, PIGX, CFAP184, COX7B, MAP9, MRPL23, RMI2, HFE, STX19, BAMBI, EEF1A2, PNISR, SRXN1, UBR1, GAP43, PXMP2, MFSD2A, PRELID1, GAPVD1, APLP1, MSRA, NT5DC2, MED13L, PRRT4, PAQR4, ZNF865, CCDC14, ANKRD9, CMTM6, LMNB1, NENF, LCA5L, RRP36, YWHAH, TOP2A, ZNF316, SRSF9, ACOT2, LHX6, GNAI2, QRICH1, ZNF853, ACTN1, KIDINS220, PPP2CB, GXYLT2, CENPE, FAM174C, CHCHD10, CREG1, ARHGAP23, LYSMD2, GOLGA8B, MAGEA2, GCH1, TMEM160, CHST10, TJP2, PRR7, MYBL2, CENPB, CAMK2N1, SOCS3, LRFN4, TUSC1, SUCO, C8orf82, GPR82, NR4A3, RDH10, EEF1AKMT1, ANTKMT, ELAVL4, NSMCE3, BRI3, SLC10A4, HGH1, FZD2, PGP, DYNLL2, GAREM2, GAS1, TSPAN5, RABEPK, BAG4, RNF139, HS6ST1, ZSWIM4, BLOC1S4, IER5, CDC42EP1, EVA1B, RNF31, TMUB1, ZNF354A, SET, CHPT1, CENPF, SDSL, ATG4D, TM7SF3, PTPN9, FDX1, GATA2, PLPPR3, PHLDA3, MAZ, DUSP8, SLC1A4, PPP1R14B, CENPQ, TP53I11, LCOR, CRABP1, STK32B, GTF2I, MEX3D, MARCKS, SPOCK2, ESRRG, HOMER3, HES6, TLE5, NEUROG2, PNLIPRP1, SLC38A3, RAD23B, KISS1R, CTU1, HMGA1, CUL5, MRC2, UBE2M, HBP1, MANSC4, ATP1B1, CRLS1, GPS2, RNF2, IGFBP2, ECHDC3, MAPK8IP1, ENHO, ENDOG, C12orf75, PCSK1N, PTMS, NTN3, SMARCD3, TTC14, CYC1, YBX2, JUND, PAPLN, PRR15, PRR36, FZD1, RTN2, GDF10, NRTN, SAPCD2, YBX1, BAALC, COPRS, TPM1, VWDE, GPD2, EPHA2, SLC25A1, GNB2, ZNF333, VAT1L, S100A6, ATPAF1, SH3BP5, SDE2, ECM1, ZNF414, NPW, WEE1, SLC22A1, ZNF121, TWIST1, RLIG1, SWSAP1, C1orf185, EFHD2, CUL4B, CARS2, FOXC1, HES4, TIMM10, VSTM2L, THAP11, LIX1L, PHTF2, MAP1A, MMP24OS, CDR2L, MIMS2, ARL6, TAF10, SSBP4, DGAT1, ODC1, MESP1, GPR137B, DCAF8, ZNF775, CHD3, SCAF1, FBXL6, FAM219A, LSM6, ADRA2C, GRSF1, PHIP, RALY, PIM3, OBSL1, KLHL20, RPL29, BBC3, AKAP5, ZNF557, PDLIM1, CTXN1, C1QBP, TMEM258, CENPV, SLBP, ZCCHC3, MYNN, GNAS, SMO, BAG1, SLC49A4, GAS6, VGF, ECI1, POC1B, NUDT8, SEMA7A, PRKG1, USP17L7, RDH14, JUN, PRKCD, PDF, CXCL12, CBFB, NPR3, IRF2BP2, FBLN1, MTOR, ZC3H13, CLTB, ZNF771, KANSL1L, EID2, TMEM165, FBRSL1, MEF2D, PDXP, THBS2, PTGES2, ZGRF1, FSTL3, CLMP, TMEM259, RCN2, METTL9, LGALS1, TLNRD1, YPEL3, H1-10, DNAJC3, TMEM229A, TXNDC17, SLC30A5, HPCAL1, SLC25A36, SSNA1, NANOS1, CHAF1A, TMEM203, NR2F6, TMEM117, TLR1, PACRG, RGMB, SMAD6, ZYX, FEV, CYSTM1, VWA1, KCTD5, SLC38A2, ZNF224, ZNF595, SAP30, MYO6, B4GALNT4, CAMK2N2, SOX12, KDM1A, FGFR1, ARL8A, FBXL16, ETFDH, ACBD6, UBE2Z, SYNE2, ATAD3A, MACROD1, NPIPA1, RHOB, IFNGR2, RGS9BP, TMEM200B, NR2F1, NBR1, NUDT3, KRT10, ZNF579, P2RY1, PHOX2A, SUGT1, SCAF4, CBLN1, CPE, NDST2, RNPEP, ZNF768, ARMC10, TXNDC5, RB1CC1, CCDC92B, SPX, FMR1, NME2, ABHD12, CEBPB, DPH1, TYMS, CDC34, METTL24, TGFBR3L, EBPL, LAPTM4B, ATRX, GTF2IRD2B, GTF2IRD2, IRF2BP1, KHDRBS1, SREK1IP1, NLRP1, BTG1, HMBOX1, KCMF1, DAZAP1, MGP, MTCL3, ZNF787, MMP2, TBX2, LRP11, FAM171A2, BATF3, GPRIN1, ZNF805, LRRC47, GET4, PDE3B, A4GNT, FER, PACS1, PLEKHO1

Column: pnas.2220148120.sd01.xlsx-pcDNA3_1-CTRL1-Unnamed_3
Caption: Dataset S01 (XLSX)  Click here for additional data file
Genes (420): HBB, ATP5F1D, USP5, POF1B, PA2G4, DSG1, UTY, PGD, TUBB2B, EIF3B, PAFAH1B3, PRSS1, ACTN1, LAMP1, IGFN1, SEPTIN2, MTHFD1, ARHGDIA, POMK, APOA4, RPS2, SETX, MYL1, CALCOCO2, TUSC1, MARCKSL1, PDIA3, GEMIN4, PPM1G, ENOX2, KHSRP, HRNR, AHSG, EIF4A2, TCP1, GMFB, HBD, VTN, TRANK1, SLC30A3, MYLK4, TTN, LARS1, WDR24, PABPC1, CCT8, RPS14, CSAD, UCHL1, HPX, ENO1, SERPING1, VGF, TPM4, CD6, YWHAH, RANBP6, RPL22, CACYBP, SERPINC1, PCLO, CRIP2, CTSD, ELL3, RTN4, CRABP1, EIF3G, SOD1, HSPB8, PKP1, RABGAP1L, CPNE6, NUP98, EIF6, SALL1, CCT2, CKB, RPS25, PTGES3, CLU, CELSR2, ATP5PB, PEBP1, DCD, KANK2, CLCN7, RABGAP1, CEP135, PMPCB, S100A11, NCOA5, PRAMEF2, SH3BGRL3, MRPL15, MXRA7, CTBP1, ALCAM, MARCKS, H3C1, USP9Y, ADPRHL1, ORM1, YWHAB, DPYSL2, EIF4B, RPLP0, PSMB4, TNNT3, UBQLN2, SSBP1, MYL4, MDH1, ZSCAN5B, NPTX2, ACP1, GGCT, PAICS, DDB1, NEK3, TF, EIF2S1, NUDT1, HSP90AB1, ETV3, ARPC4-TTLL3, CASP14, RPL8, CDSN, LRRC47, HROB, HSD17B10, PLEKHG5, DSP, MOS, EEF2, PRDX2, RAB11A, RAB5B, APOH, IGK, PACS1, ALDOA, PRDX5, CLPB, LSM3, CFL1, RPL30, RTL3, APCS, OLA1, CP, H2BC4, EIF5A, SPRR1A, CCT3, SERPINB12, TUBA1A, AHSA1, TPM1, DHX9, CRMP1, ANXA1, PDCD6IP, RPSA, MRI1, TNNC2, G3BP1, PSIP1, TNNC1, LDHA, PDIA4, TKT, ANKHD1, PHGDH, TXNRD1, TLN1, SMG6, DLD, ZBTB35, CNOT11, APOL1, DLST, LZTS2, TGM1, HSPB1, APOA2, AKR1B1, P4HB, LDHB, AHNAK, BOLA2, PHB2, ITGB8, MDH2, ANXA2, H2AJ, LGALS7, GABRB3, RPS13, PPIA, DNAAF5, CGN, PKM, SRM, HNRNPU, SCYL1, PIP, HARS1, UBE2M, RPL23A, ST13, CALR, VPS35, H4C8, HSPA5, RUVBL2, ZG16B, CDK1, RPS3A, SPICE1, S100A7, ANKRD50, EEF1A1, FGB, DPYSL3, CNGA3, MGA, MIF, FGG, LYZ, RRBP1, SPRR3, PRIM1, GSTP1, HNRNPA2B1, VEPH1, TUFM, BLTP3B, SEMA5A, MCM5, IFT54, HSPA9, PSMC5, HNRNPK, CNBP, CSTA, FKBP3, TPM2, GARIN5A, TXNDC17, AMBP, NUTF2, GOT1, ANXA5, RPS16, UBE2V2, DDAH2, HP, CALML5, FLG, STMN1, PSAP, DEFA3, MXRA5, HBA2, EEF1G, APOA1, PDIA6, RAN, EIF1AX, PPIB, UBA52, PCBP1, KPLCE, BLMH, LRRC59, GLI1, LUZP1, DRG1, SYT14, FGA, LRPPRC, SHMT2, GSDMA, ZBTB49, YWHAQ, ENO2, SMARCAD1, SEPTIN7, SERPINB4, CALM1, ZNFX1, OR2T11, MAT2A, KLHL5, SGCZ, APOC2, RPL12, CTSB, SUB1, RPS26, NIPSNAP2, RPLP1, IGL, SUMO2, PRKCSH, TPI1, MYL11, APOD, SSB, CSF2RB, ATP5F1B, ARL17A, TBCB, TAF4, PHB1, PSMD13, RB1, CCT7, TUBB3, TMSB4X, RACK1, SERPINH1, MYH3, GC, FASN, UBA1, RTN1, GPCPD1, TPM3, RAB1A, TAGLN2, PSMC6, RPS3, HAS1, A2M, PRDX6, C3, PSMA7, PTBP1, FLG2, FKBP4, VCP, APOE, RPLP2, SLC25A3, SDHB, TLL1, WDR55, PFN1, NUCKS1, RAC3, TTC8, MYH2, PGK1, FGF21, ME2, DDX39A, TXN, HSP90AA1, SRSF2, S100A8, RUVBL1, IPO4, LETM1, PRDX3, HSPA8, PRDX1, S100A9, PARK7, PSMA1, NUDCD1, EML6, RPS28, CWC25, TMEM167A, EIF2S3B, RPS18, HADHA, ITIH2, YWHAE, JUP, YWHAZ, SLC25A6, RPL5, FABP5, GDI2, ARF4, PSMD12, ALPI, UBE2N, ANP32B, CCR5, HPN, CAP1, CGNL1, ATP5F1A, EEF1D, LYPLA2, APOC3, MTPN, SLC38A3, RBP1, NUDC, RPS8, RAG2, SERPINA1, COX6C, PGM1, PPAT, SET, APRT, HSPH1, TBCA, HSPE1, RBM45, HSPD1, EEF1A2, PPP2R1A, PDAP1

Column: pnas.2220148120.sd01.xlsx-pcDNA3_1-CTRL2-Unnamed_3
Caption: Dataset S01 (XLSX)  Click here for additional data file
Genes (502): PRAF2, RPS26, PSAT1, ZNF598, FABP5, GIPC2, C4A, DIABLO, PSMA7, RAB2A, ARG1, MYH9, CRMP1, PRSS3, TTN, PRDX5, PGAM5, MTHFD1, PRDM2, CTBP2, TXN, SLC25A5, PSMB1, H3-7, DDB1, PARK7, TRMT112, RTL1, GNB2, EEF1G, PSMA1, MIF, PCBP2, DDC, PKM, SERPINA3, APOA4, PMVK, SORD, RAB11A, TMSB10, PMPCB, RPS20, RPS25, RPS8, ALDH18A1, HP, RPS12, PPIF, HSP90B1, HSP90AA1, LRRC47, DSP, NPEPPS, HSPB1, PSMB6, NPAS2, DDOST, GDI1, SMC5, ANXA5, CLTC, ARL17A, SSB, SBSN, PMM2, DAD1, MAP4K1, CACYBP, MARCKSL1, MYG1, GIMAP1, EIF4H, PSMD12, DCD, DPYSL2, PAFAH1B2, FBLN2, FGB, IGK, CALU, SYT16, HNRNPU, SOD1, MERTK, PFKM, TMEM198, PNN, SUB1, FLG2, DCX, NUTF2, DSC1, CDK5, RPS18, AK1, KPLCE, COX6C, GSTM5, CKMT1A, RPS9, SCYL1, H2BC4, ARPC4-TTLL3, TCP1, SKP1, SPRR3, KCNC1, PRKDC, APOC3, OPA1, TNIK, APEX1, LCN1, DNAH3, RAP1A, LONP1, HSPA5, TENM2, RANBP1, RPS28, KPNB1, GC, CUTA, YWHAE, JUP, RACK1, RCN1, RPL17, CDC42, JPT1, PDIA4, SDHB, RHOC, UCHL1, RAD23A, HSPD1, PDIA3, MYO9A, MDH1, UBR2, EIF4ENIF1, DPYSL5, EML6, PEBP1, UTY, NUCKS1, SRM, RPL23, RAN, ANP32A, SHROOM3, TRNP1, ENO1, PGLS, UNC80, RPS13, DPM1, KIF5A, SEC22B, HADHB, ECH1, ARHGDIA, TTR, FGG, EIF5A, C2CD2L, YWHAQ, GNG5, PFDN2, RHOT2, SCRN1, HSPH1, C3, RBP1, PRDM8, MYO9B, BEX5, PSMC5, FH, CSF2RB, COXFA4, RAC2, LGALS1, ENO2, PSMD13, UFM1, IRAG2, TMX1, FEN1, EEF1B2, VGF, RAB5A, RPS4X, PSMA3, PA2G4, COLEC11, PRPS2, IDH1, LIX1L, LRPPRC, TPD52L2, PAICS, KANK2, EIF1AY, SET, RPS23, CANX, RUVBL1, ATP5F1D, SRSF2, TUFM, CNPY2, A2M, SPRR2D, NME2, TRMT61B, ACAT1, CKB, RPS14, RAB1B, CLIP1, DLST, APOA2, ZSCAN5B, AKR1B1, RNH1, HADHA, CFL2, LYPLA1, TNIP2, APRT, CPNE4, UBQLN2, FRY, ATP5F1A, PHGDH, PPAT, XRCC5, MCM6, TUBB2B, HBB, AZGP1, ALDH7A1, RPS3A, GET3, KYAT3, UBE2N, RPS7, DLD, CCT2, SRI, IGL, RPS2, RPL30, RPS11, RPL7, PSMD14, PKD1L1, SPATA7, RPL22, RUVBL2, FGA, SLC25A3, SNRPD2, NACA, POLG, UBE2K, MT-CO2, PIP, DUT, G3BP1, FGF10, HARS1, NARS1, SEC11A, MAP9, PGRMC2, ATR, RHEB, EEF2, GOT2, TOMM70, SFN, TAGLN2, ME2, FKBP4, YWHAG, PFN1, CAPZB, LDHA, GLI1, EIF3G, DNAH12, PSMD3, PPP2R1B, SERPINH1, SCARB2, VCP, GSTP1, CISD2, CSRNP3, NUDT1, ACTA2, COX5B, TLN1, PPIB, HBA2, PHB1, H4C8, UBALD2, TARDBP, SMARCAD1, DDX1, TNNT3, STING1, RPLP2, NPM1, PDAP1, TBCA, HNRNPK, TDRD12, HNRNPF, ANKHD1, TEX15, DTNBP1, ARF5, NCOA5, XPO1, TKT, APOD, UBA1, SLC25A12, SBDS, TUBB, PSME1, PDIA6, EIF3L, RPS16, ANXA1, PEPD, FHL1, DDX39B, FSCN1, YWHAB, SLC25A6, HMGB2, PGK1, HADH, JCHAIN, GSDMA, DBH, VAT1, ZGRF1, MDH2, ALDH2, LRRC39, TUBA1C, HSPA1B, MXRA7, TELO2, CGN, NUDCD1, POF1B, TGM3, ORM1, PSMB5, LRRC59, APOA1, MPDU1, IPO5, HRNR, TPM2, STMN1, DARS2, CIAPIN1, PTGES3, DCXR, PEA15, VIM, MYL6, DECR1, MARCKS, TXNDC12, SERBP1, CCDC144A, SUMO3, SERPINA1, RPSA, HSPE1-MOB4, ASXL1, PHB2, S100A8, AVPR1A, SHANK1, CASP14, CDK1, ANP32E, LARS1, MCL1, S100A7A, CCT7, HSD17B10, ANXA2, EIF2S1, TALDO1, SERPINC1, MAT2A, ALDOA, PKP1, DDAH2, GJA10, DPYSL4, RPS19, DSG1, TTC8, ACP1, PRSS1, PCBP1, RPL9, TPM3, IGFN1, UBE2M, SLC3A2, VDAC2, NAPA, PRMT1, SERPINB12, GART, MAGOHB, GNPDA1, AHSA1, ATP5MK, TPM4, CSTA, LDHB, CRABP1, LGALS7, RPLP0, EEF1A2, VPS35, RPL27, TPM1, KHSRP, TXNRD1, YARS1, ATP5F1B, PRDX6, S100A9, BTF3L4, PABPC1, PTCHD3, PGD, AFAP1L1, EEF1A1, PINX1, PLXNA3, TARS1, IMPA1, FASN, CCDC124, HPX, SVIL, ERO1A, A1BG, PEDS1-UBE2V1, DPYSL3, HSPA8, DYRK3, PTBP1, HNRNPA2B1, CFL1, DRC11L, ADAMTSL3, CAPZA2, SFXN1, GDI2, ZBTB35, HSP90AB1, NCOR1, OR2T2, TSN, PAFAH1B3, APOC1, YWHAZ, TMEM109, TBCB, LAP3, POU2F2, USP5, AHCY, VAMP3, ACLY, PRDX4, PPT1, FHAD1, RAB10, VEPH1, NUCLEOLIN, EIF2S3, SSBP1, GANAB

Column: pnas.2220148120.sd01.xlsx-pcDNA3_1-CTRL3-Unnamed_3
Caption: Dataset S01 (XLSX)  Click here for additional data file
Genes (373): DSG1, HDHD5, HPN, FSCN1, LRBA, APOA1, ACAT1, COXFA4, UTY, CAP1, MDH2, YKT6, AKR1C4, EEF1G, ARL17A, COX5A, PFKM, STMN1, AP4M1, PDAP1, NME2, NRG1, TMSB10, NCAM1, PSMB6, SRI, EIF4A1, ANXA2, CANX, CFTR, RPS25, MDH1, RUVBL2, EHBP1, PRDX5, SFN, TCP1, RAB5C, PTK7, PHGDH, SAR1B, RPS3A, PTPN2, ALCAM, CALU, EML6, PGK1, ANKRD50, HSPE1-MOB4, ATP5F1A, FH, PSMD4, SEC22B, PTGES3, TNIP2, SIX6, OR2T35, IPO5, TKT, TSN, HSD17B10, GDI2, SERPINA1, PSMA6, UBC, TUFM, GJA10, PPP2R1A, CDK5, TTN, RAB1A, RPL13, PAFAH1B3, YWHAQ, DBI, SCAF11, PRMT1, MT-CO2, CS, ATP5F1B, RAD23A, CTSD, HSP90B1, IGL, SND1, SEPTIN2, PARK7, VGF, LDHB, FABP5, PSMB5, TUBB3, HBA2, VIM, DDC, A2M, TAX1BP1, PSMA3, SMG6, RAN, CAND1, PRSS3, CDK1, PAICS, SLC25A3, SERPINB12, FTH1, TUBGCP5, APOA4, AARS1, CAPN3, SEC31A, APMAP, GDI1, RPL23, PAM16, PRDX3, TBCA, MTHFD1, RAD50, CRABP1, RPS18, DCX, BCLAF1, H2BC14, TPM3, GSTP1, PTF1A, UBA1, YWHAZ, FUBP1, PIN4, GAP43, RTL1, HADHA, CPNE3, APOA2, CALM2, EIF1AX, TPM4, MAT2B, PPP2CA, RAC3, EIF3F, CKB, COL20A1, DPYSL4, NUSAP1, LYZ, OR4N5, ARPC4-TTLL3, CTDSP1, FKBP4, SOD1, CCDC88A, CFL1, ARHGEF17, BOLA2, LCN1, PDIA4, LCN10, GSTM3, ECHS1, SLF1, ARCN1, SSBP1, LUZP1, LRRC47, RPS13, S100A8, GANAB, DCD, CCT4, YARS1, CDC42, AK1, FEN1, ATIC, TF, HMGB2, RPS14, FLG, TUBA1C, RBP1, TRIM28, HSP90AB1, DPYSL2, AHSG, APOE, CSF2RB, HNRNPK, TENM4, MTPN, ATP5PO, RTN4, ANXA5, LRRC59, PCBD1, TLN1, LYPLA2, RPS28, UBE2N, RPS20, AKR1B1, DSC1, KPLCE, HSPB1, TMX1, PA2G4, ARHGDIA, NAP1L4, MCM3, H2AJ, CSAD, RPS5, ATP5F1D, HRNR, HSPH1, ARG1, PHB1, SLC3A2, UCHL1, TUBB, CFL2, RPL27, CDH2, UBE2M, RACK1, SRSF8, ACTB, MARCKS, SCAMP3, TUBB2B, AMBP, YWHAB, ITGB3, HBB, EIF5A2, ABCF1, RPL26, RPL30, MAML3, PCBP1, ADRB2, CUTA, PKM, RHOA, VEPH1, MYO9A, PPIA, AHSA1, TPD52L2, PGLS, PGAM1, SHMT2, CTSB, TTR, FASN, RPLP2, FLYWCH1, PTCHD3, DCTPP1, TBCB, NACA, EEF1D, ATP5MK, RUVBL1, ARHGEF1, ZBTB49, ARPC5, CCDC88C, RPL7, FGA, POLR3G, PSMA7, HSPA4, SUB1, HSPA8, ENO1, ENO2, SERPINB3, GC, JUP, PSMD7, PRDX1, PEBP1, RAP2B, RANBP1, HADHB, HSP90AA1, PEPD, FKBP1A, PIK3C2G, PTBP1, KEL, NASP, SSB, SLIRP, RMND1, PSPH, PAFAH1B2, SMARCAD1, CASP14, CALML5, CSTA, PPIB, LGALS7, DSP, HELZ2, ETF1, KPNB1, HYOU1, HP, SEPTIN6, NUCLEOLIN, CRMP1, DBH, HNRNPU, AHCY, SFXN1, AK9, FAU, P4HB, PSMB4, RPS16, ISOC1, SERPINB6, RPS11, MDFI, CLTC, CCT5, SDHB, SLC25A5, PSMA1, RBBP4, TTC8, TFAP2D, FLOT2, PHB2, RPS27L, TXN, PPA1, ZFR2, GIMAP1, PSMC5, MRI1, CD19, HADH, TRPC6, FLG2, PDIA3, CIAPIN1, PRDX6, SUMO3, PFN1, SERPING1, APOC3, CNN2, CCDC25, PSAP, RPSA, ATP6V1G1, DDOST, MARCKSL1, FBXL19, HSPA5, TPI1, HPRT1, PEA15, MIF, ALDOA, SET, KANK2

Column: pnas.2220148120.sd01.xlsx-BACE1_5_UTR_CE1-Unnamed_3
Caption: Dataset S01 (XLSX)  Click here for additional data file
Genes (236): MYH9, FXR2, EEF1A1, AVPR1A, TUFM, ACTN1, DNAJC9, MYH7, PAICS, DHX9, CCT6A, PHGDH, HSP90AB1, PKM, HSPA9, KLK13, ARHGDIA, ARSB, EIF3G, MAP3K5, PDIA3, HSP90AA1, RBMX, DIS3L2, TUT4, ATP5F1B, H3-3A, AAMP, ILF2, CDK4, ACTBL2, EEF1G, RPS11, ACTN4, SRP14, HNRNPA2B1, H1-2, NCF2, SYTL5, SRPK2, HNRNPUL2, HNRNPK, MGST3, ACTA2, ZDBF2, DHX30, IQGAP1, POLR2B, DDX28, H1-10, PINK1, RPL23A, MPC2, MT-CO2, DDX17, PRDX6, TPM4, RPS4X, ALKBH6, HNRNPD, RPL13, CKB, PGK1, SLC25A6, RTTN, ZSWIM4, UBA1, RPL34, RPS14, GPATCH4, HSPD1, SHROOM3, RPS28, HNRNPA3, CEP170, PPIB, RPS2, BTBD2, RBM39, FXR1, RPS6, TUBB6, G3BP2, LIMCH1, VMA22, PCBP2, RPS5, RPS3A, OR1N2, TRAP1, RPL11, PPA1, RPL27, SRSF6, PGAM1, TUBA1C, RPS7, CD34, FHIP1B, TBC1D1, RPS25, TSPYL5, RPL23, RPS8, HNRNPA0, VIM, LRTM3, ANXA5, IGF2BP3, PDIA4, TBCA, NSD1, FEN1, HSPA8, VCP, TNC, NUCLEOLIN, CSF2RB, TRIM65, RPL36, JCAD, CASKIN1, AURKAIP1, HSPE1, RACK1, TUBB, TFAP2D, RPL22, HNRNPU, RPS20, SYNE1, TIPRL, RPL27A, CCDC158, ZFPL1, SLC25A4, CFL1, MOS, SRSF7, NCOA5, ALYREF, HNRNPR, SRP9, HEATR5B, RAN, SPIRE1, UMPS, FYCO1, VCL, H3-7, CALU, PPIA, PGD, PEAK1, SRSF5, SRGAP1, RAC3, SEC31A, PRSS3, RPS16, SYNCRIP, CDK18, VDAC3, SRSF3, PHLPP1, USH2A, PRDX5, VEPH1, ALB, KIF27, KIFC3, MYL10, PCBP1, NHS, CLTC, LECT2, RPS19, RPS13, RPS18, PLCH1, ACTG1, GAPDH, RPS9, RUVBL1, LDHA, ZMYM3, NOP53, LRPPRC, CHD7, RPS27A, YWHAB, ATP5F1A, PKD1L3, ASPM, PFN1, C8orf82, PIK3R4, CMSS1, HGS, RPS3, SDHB, CS, STIP1, FLG2, CLEC2B, KDM2B, CGN, STARD9, DDX5, FAM120C, CROCC, DDX21, NFKBIL1, GSS, RPS26, RNH1, FAM120A, CLCA2, DHX57, HS3ST6, PRRT3, SASH3, CCT3, EIF4A3, MDH2, BBS2, MASTL, NRK, ENO1, PPP1R1A, TLN1, RSBN1L, ILF3, RBM20, MICAL2, RPL7

Column: pnas.2220148120.sd01.xlsx-BACE1_5_UTR_CE2-Unnamed_3
Caption: Dataset S01 (XLSX)  Click here for additional data file
Genes (1286): ATP5PD, CKMT1A, IRGQ, CCT8, KIF16B, DHRS7, GET3, PSMC1, ACAD8, HDGFL2, DDOST, ATP6V0D1, MAD2L1, HADHB, NANS, RAD23B, CALR, PFDN4, CEACAM21, NDUFA5, FAF1, EIF2B4, MTAP, PEBP1, KLC2, DPYSL3, EML4, SYNE1, CIB2, MRPL43, EEF1D, RCSD1, LDHB, ARPC1B, TUBB6, HIBCH, TSNARE1, NT5DC2, RUVBL1, AGRN, QPRT, TRNT1, WBP2, CAND1, DAD1, SEC22B, TMEM198, FTH1, CHMP5, FLOT1, ARMC6, ACOT1, RAN, CD47, SERPINH1, NCDN, RPL24, NDUFV2, RPN2, CHD1, ITGA9, MRPL27, GDI1, GPX1, CCT5, HS3ST6, PSMD14, AHCY, ANXA5, AP5M1, TXN, TIMM13, APOD, ARHGDIA, RPL35A, OAT, NEK3, NSDHL, CLTC, SGPL1, FGA, ESYT1, ATP5MK, EML6, ACYP1, TCAF1, LRG1, LUC7L2, TCEA1, STOML2, TUFM, PFKM, GSK3A, NRCAM, PFDN6, APOA4, SAR1A, CALU, LSM8, MXRA7, PLCL2, CHMP2A, RPL37A, NDUFS2, SSR4, ALB, MICAL1, ERO1A, PKM, SF3A2, NONO, PCDH1, RPL18, YIF1B, FABP5, ABCB6, MICOS10-NBL1, INTS4, CHN1, RPL9, IGL, CAPZA1, STUB1, LMAN2, KIF18B, RAB5C, PRDX2, REV1, GIPC2, ENO1, MARCKS, TSN, KNG1, DYNLRB1, EIF5, RPS3A, NECAP1, FN3KRP, MRPL37, USP14, PARP9, PCBP1, SUPT16H, A2M, RPL22, APCS, KIF21A, PSAT1, SCRN1, EWSR1, GPSM1, PPP3CA, HMGB2, GALK1, HNRNPUL1, MOB1A, CLTA, BTF3, PAX9, MYH9, SPRR1B, HM13, RHEB, ITIH2, SNX12, RTL1, AHSA1, CAPZA2, P4HA1, RAB1A, RPL13, NACA, EIF3I, C2orf80, RAB21, IMPA1, MYDGF, SF3B3, COXFA4, DUOX1, SRSF3, CCT3, DTD1, TMEM31, DNAJB1, IPO5, RAB13, YWHAB, ALDH2, PSMA3, ASAH1, RPL32, AASDHPPT, DNM2, GDI2, DPY30, DIS3, YRDC, GPX4, SDHA, LAMTOR3, VAPB, RPS28, EIF4A2, ANXA2, NNT, LDAH, SCARB2, PRDX3, SEC24C, GFUS, MRPS28, MSH2, SRPRB, RNMT, VPS36, TSPYL5, PA2G4, CCT6A, RPS6, LAMTOR1, EFCAB5, SCPEP1, EPS15L1, HSD17B10, H4C8, ESD, ATP5F1D, RPS18, GLG1, PDCD10, DCTN2, NME1-NME2, APEH, TAF15, RER1, GANAB, ADPRS, BZW1, APOC1, USP5, XPO5, HSP90B1, PYCR1, RAB14, DBH, GAA, COX7C, TMT1A, SPMAP2L, PPP1R3F, NCBP1, PUS7, DIMT1, TBCD, PGRMC2, ELOB, H2BC14, CTSD, CLIP1, XPO1, EDF1, COX5A, CDK5RAP3, TMOD1, SRRT, ZG16B, XRCC6, CARHSP1, PSMC6, EHD3, ATP5F1A, RPL15, HACD3, RAB15, LDHA, RPL6, SRM, TIPRL, HSPB1, MYH11, NELFB, COX20, TBP, LCLAT1, ITGB1, CRK, QNG1, PSMA2, KIF5C, JUP, SEC61A1, ENO2, DRP2, BOLA2, ALDH7A1, NUDT1, UCHL1, S100A11, APOA2, RPL30, CISD2, TRMT10C, SLC25A3, SF3B2, EIF4EBP2, GNL1, RPL11, PTPN1, GFPT1, MAP4, CPNE1, PPP1R7, TSNAX, DCTPP1, AHSG, HSP90AA1, SRSF4, TEP1, TPM1, DCPS, GMPS, G3BP2, COX6C, CSNK2A1, CRMP1, GNG8, CENPF, FADS3, CDC37, EIF5A, PRKDC, MAP2, RPL27A, GPR183, RPS13, FXR2, HSPD1, VWA3A, DBN1, SNRNP200, CANX, PECR, S100A8, HYOU1, MLEC, ARF1, RFESD, ATP2A2, STXBP1, RPS8, UGGT1, PSME3, GNPNAT1, PSMA7, CDK2, GORASP2, CDK6, BABAM1, HDHD5, TMED10, ATP6V1G1, IMPDH2, RPS19, CREB5, TIMM44, SEPTIN7, NUCLEOLIN, LRPPRC, ORM1, HPX, TLN1, MIX23, DCLK3, APEX1, MTHFD2, CLPB, PSMB6, FLG2, TOR1AIP1, CCDC47, GOT1, MYL12B, AARS2, CRIP2, OR2T2, AP1B1, GM2A, GPS1, WARS1, LRRC59, FERMT2, PSMB3, RAB2A, ATXN2L, PDXP, PAFAH1B3, ECM1, GRB2, IPO9, SLC25A18, RPL34, RBP1, CHCHD2, RBM8A, ST13, JPT2, STRAP, NCKAP1, MPDU1, NAA10, MAP1B, EXOC3L4, NIT2, PRPF31, RPL8, GART, RPL31, RPL28, STRN4, RAB7A, AIFM1, SRP14, DST, PHB2, PPFIA2, DDC, CYB561, YWHAQ, ETF1, ASNS, BLMH, PARK7, CTPS2, RPL27, CTPS1, ACADVL, ACADM, PNPT1, ABCE1, OVCA2, TBL2, SEC61G, KIF5B, TMED4, SRSF7, PTBP1, HNRNPA2B1, UBA3, MYG1, ANKRD36, HBB, GOLGA4, RDH11, PRPF8, NOL4L, COX5B, OGDH, DCAKD, EIF4E, TMEM70, SEC11A, RPL4, CAPNS1, PYCR2, PDAP1, PAAF1, DDAH2, RPS16, DCD, COPB2, KLHL35, MRPL3, TUBA1C, CLCF1, MRPS7, LGALS3BP, LSM2, TBCA, PPFIA4, TOP1MT, ISYNA1, ZBTB49, KCTD3, RPL36A, NDUFS6, ENOPH1, CDK5, AK1, FEN1, VAT1, GFM1, LSM4, C11orf58, SIGLEC16, SFXN3, RNH1, PCMT1, LIN9, PSMD11, PDCD5, DHX30, PRPS1, PFN1, RPL38, DPM1, OSTC, ARL3, SNRPA1, NPTX2, TRAF2, NDUFS3, EEF1B2, PSMB4, PON1, ANXA6, SERPINB12, F2, HADH, EEF1G, UBA1, HMGN3, TUBB4B, PABPC4, DTYMK, SEPTIN9, AKR1B1, VPS35, CRABP1, PTPN2, KPNA2, KLC1, NUDT5, ARL1, ZYX, ZSWIM9, VPS4B, TLN2, PLOD3, HSDL2, AFG3L2, DSP, EIF6, PAFAH1B2, RUVBL2, HK1, PEA15, SBDS, PAWR, AOAH, ANXA4, APOA1, SMG1, GSN, TNPO1, DNAJC8, EEF2, EIF3F, SERBP1, HARS1, FGD1, PCDH11Y, DECR1, HMGB1, ADSS2, NME4, LSM7, RPS3, VARS1, HNRNPAB, MAGOHB, PEDS1-UBE2V1, CUL4B, SCAMP3, RBBP7, USO1, SLIRP, TSLIG3B, LETM1, CLINT1, NUB1, RNPEP, LRRC45, ABCA7, SLC25A5, NSFL1C, XPO7, ETFB, EIF3J, H3-4, NUCKS1, OTUD7A, DTNBP1, TDRD12, PFKL, GNAI2, SRC, COPA, MRPL50, ZC3HAV1, ATP5F1C, JCHAIN, TPM3, ATP5MG, C4B, OTUD6B, VTN, UBLCP1, ARHGEF1, S100A9, TWF1, EIF3B, AGAP3, PARD6G, PBK, SUCLG1, GSR, TPM4, UBE2D3, SERPING1, SYNCRIP, SNX3, POLR2H, CEP57L1, C9, ARPC5, MAP2K6, CHADL, GPI, COPS6, APOC3, NCSTN, RPS17, PSMD1, RPS9, BDH2, EIF4H, MRPS22, DPYSL5, MSI2, PLPBP, ITIH4, RPS11, ECI1, PRKCA, TPM2, CD5L, CEP170, RYR3, SACM1L, RELA, PDE4DIP, PRSS3, CPD, PLD3, TIMM9, MCM5, FGB, PES1, COX6B1, RPL23, RAB4A, RAB39A, FTL, FHDC1, TIMM8A, MAPK1, DUT, AIP, SNX27, NDUFB4, YBX1, PSMA4, TES, GLRX3, IQCB1, ARAF, ZZZ3, RPS14, LRRC47, PRDX1, HNRNPC, KDELR2, NPLOC4, DHX9, UGDH, CUTA, PCNA, SLC25A24, SET, MRE11, CDC42, DDB1, ACP2, M6PR, IPO7, BMP15, PGRMC1, PEPD, FGF10, PSME1, RPN1, KCTD7, NAPA, SNRPB, BUB3, ACOT9, HERC1, MET, PDCD4, PURB, HNRNPUL2, SPEN, ANP32A, RPS10, SEPTIN2, FAU, SF3A1, HSP90AB1, PGM1, DCX, SSBP1, ECHS1, HADHA, RPS26, UAP1, STX6, DDX17, UROD, GRXCR2, AGT, SERPINC1, DPM3, EFHD2, C3, CPOX, RBMXL1, RALA, HAX1, MIF, RPL23A, CDK12, BAG6, BAX, OR2AG2, DRAP1, PFDN5, SLC16A2, VPS26B, MDH1, MTHFD1L, CEP135, RPS23, GLO1, SAE1, UFM1, PGK1, SSRP1, RPS5, TNPO3, HSD17B4, RTRAF, PPAT, SERPINA2, ERP29, DYNC1LI1, AP2A1, CSDE1, SPCS2, DPP3, FNTA, CNST, SPATC1L, NAGK, SORD, EIF2B1, NCAM1, PDIA3, CPSF6, PSMD4, GC, PANK2, CCDC91, RPA2, PRMT1, RCN1, GSTM3, HP, HBA1, ZNF207, ADK, MYH10, GGCT, PGLYRP2, WDR81, LAMP1, NIPSNAP2, RPL29, TUBA1A, TRIP11, AVPR1A, EIF4G2, TRIM25, DLST, RBM4, HSPA8, AP1G1, ZRANB3, PLRG1, LAP3, DYNC1H1, APOE, OLA1, BCAP31, RPS12, SHQ1, ASB7, SOD1, CASP3, EZR, HUWE1, PPP2CA, PRDX5, RPL10A, DDT, PRPF6, SMG6, MACF1, SUCLG2, DDAH1, UBQLN1, COPB1, DDX55, IMMT, LANCL1, GSTP1, CBR1, HSPA5, GNS, IGK, RPS7, TM9SF4, COLEC11, HNRNPL, ACTB, GAP43, ACTR2, ARCN1, NUTF2, STAM, CNTN1, NFS1, PPP1R13L, SSR2, CYGB, GLTP, BCL7A, GNG4, SERPINA1, GNPDA1, HRNR, APRT, EPRS1, SDHB, RHOT2, SUCLA2, WDR1, H2AC4, ACOX1, XPNPEP1, MYO1B, UBE2M, PPP5C, KPNB1, ICE1, RPS25, PDE12, RPL10, PINX1, PCNP, CNN3, ACTR3, ATOX1, TIMCC, RPS20, SRP72, FASN, PITPNB, ACOT7, STMN1, AKR1A1, DARS2, BZW2, NAA15, PRDM7, RPS6KB1, MED16, EIF3CL, HDLBP, STIP1, TPP2, ETFA, ME2, HNRNPR, SRSF2, MCM6, SYNE2, TUBB2B, TUBG1, CASP14, TRIP13, OTUB1, ALDOC, AGPS, CFL2, SRY, BCL2, CSF2RB, PPP1CB, TARS1, RPL12, DAP3, KPNA1, SNRPD2, CACYBP, PSMD5, DBNL, LSM3, MRPS23, IQGAP1, PTDSS1, COX7A2, PLEKHA7, CLASP1, COPG1, TCEAL5, FLNA, ACTN4, RPSA, DSG1, UQCRC2, ARPC4-TTLL3, TM9SF3, EIF1AY, SOD2, CTBP1, CAPZB, TCF4, RMND1, CYCS, UMPS, IDH3A, SLC30A3, AFM, CADM1, PFAS, PRKCSH, CDK1, UBE2N, ACY1, FUCA1, MICOS13, SRSF1, RAB10, VEPH1, ADGRF1, EIF4A3, CHMP4B, NDUFV1, PTMS, ENAH, HINT1, UBQLN4, ILF2, ALDOA, KIAA1549, P4HB, TTR, ISOC2, SPPL2B, ELP2, PDCD6IP, SFXN1, CCT2, RBBP8, ATP6V1G2, PTGES3, POLDIP2, EMD, PPIB, RBP3, CLU, PRDX6, FTO, RAB3A, RTN4, AARS1, NUBP1, FKBP3, HNRNPD, VDAC2, FKBP2, PIN1, PDHA1, RPS15A, JAKMIP3, AK2, SRPK2, RARS1, NEK9, PSMC4, GOLGA3, PSAP, SH3GL1, ELAVL3, DDX3X, FLG, FIS1, CBX3, RBM20, ATP5F1B, FUT8, EIF3D, PYM1, FDPS, GLOD4, PAFAH1B1, CLIC4, GCN1, PDIA4, MYL6, GCNT7, PSMA1, SRI, HPCAL1, SMO, DARS1, FKBP1A, INA, PMFBP1, EIF3A, SERPINF2, DDX1, OXSR1, PPFIA1, NPM1, RANBP1, TKT, GSTO1, PSMC3, PCK2, SLC3A2, NUDCD1, SON, DNM1L, ALDH9A1, LYPLA2, CIAPIN1, IMPDH1, PPP2R5E, PPP2R2D, RPS4X, GAPDH, PSMB5, MARK2, ATP5MF, ATP6V1C1, TIMM50, ZPR1, MCM7, TXNDC12, PMM2, RPLP0, PCBP2, CHCHD3, CRYZ, SACK1B, RPL36, SLC7A5, PRKRA, ATP5PB, UCHL5, PLEKHG5, ATXN10, YME1L1, DSC1, TCP1, RPL13A, BTF3L4, KTN1, PIP4K2B, ADD1, SPAG1, PSMD12, TPI1, GPHN, SPTBN1, AKR1C3, PAIP1, DNAJB11, KRT34, EIF2S3, BCKDHB, GOT2, HSPH1, DIABLO, NUDCD2, MDH2, PGD, MAT2A, WWC3, UBAP2L, PPP6R3, RAC1, RPL7, SNAP91, COX4I1, PPP2R1A, AMER2, CALM1, COMT, SNRPD1, KPLCE, RALGAPA2, PRPF19, PPA1, CPT1A, ECH1, PSMD6, TBCB, TSFM, CKAP5, FH, SHROOM3, SH3BGRL3, PFDN2, PCYT2, CSTA, YWHAH, EIF5B, ELAVL2, EXOC4, EIF3E, CRNKL1, PPME1, DCTN5, PLAA, IGF2BP3, NDUFB10, PIAS1, PFN2, EIF3L, MSH5, ZNF605, VGF, GSS, PHGDH, DDX5, MARCKSL1, TMEM33, XRCC5, EIPR1, LZTFL1, TMX1, MANF, CDC42BPA, YARS1, NAXE, PUM2, CYFIP1, GNB2, PRSS1, MCCC2, ARPC2, PMVK, BPNT1, APMAP, RPA1, ISOC1, ADH5, CLSTN1, SSB, VDAC3, ACAT2, UBQLN2, SYAP1, RAB6B, GSPT1, APOH, YWHAZ, CAD, RPS27L, EIF4G1, MRPS16, TMPO, EIF2S1, LYZ, LPCAT2, DNAJC9, PGLS, NUDT21, MGST3, MRPL1, PSPH, AZGP1, TXNDC17, UBC, BCAT1, EXOC7, PHPT1, TARDBP, HRG, TUBB3, SLC1A5, PPT1, SUMO2, SUGT1, ATP6V1A, YKT6, NUDC, ARF4, FXR1, DDX39B, LONP1, NARS1, ADRM1, NTPCR, FLNB, CNRIP1, GADD45GIP1, HSPBP1, EEF1A1, ALDH18A1, RPL7A, CPSF3, RPS29, TOMM34, PAICS, SGTA, RNASEH2B, CPNE3, BROX, PRELID2, PPIH, PGAM5, DNAJC7, LRRC75A, DHRS4L2, RPLP2, CRABP2, LAMP2, PCDHB4, XPR1, SYNJ1, GNAS, CFL1, ARL8B, CS, RPLP1, NEDD8, EEF1A2, RPS2, CKB, PRDX4, SERPINA4, HPRT1, ZNF451, RPL35, CLSTN3, NSUN2, SEC31A, RPL26L1, CCT7, IGFN1, DPYSL4, RDX, UBE2K, EIF3G, LSM6, PSMD13, ARG1, CAMK4, PTRHD1, PDHB, TRMT112, TPD52L2
